Paper: PMC12694866
Source: Rummagene, which extracts columns of genes from supplementary tables. Genes are given as human symbols even where the study used another organism, and not in the table's order.

Column: pgen.1011964.s005.pdf-0-Antibody
Genes (17): CAMLG, STX5, VAMP3, GET4, TMPO, SGTA, VAPA, STX12, GET1, UBL4A, JPH2, VAMP8, LRRC59, DYSF, GAPDH, VAPB, GET3

Column: pgen.1011964.s007.xlsx-Fig_2F-Unnamed_0
Genes (5): STX12, VAMP3, VAMP8, EMD, LRRC59

Column: pgen.1011964.s007.xlsx-Fig_6B-Unnamed_0
Genes (6): GET1, UBL4A, SGTA, GET3, BAG6, CAMLG

Column: pgen.1011964.s007.xlsx-Fig_6F-Unnamed_0
Genes (5): STX5, VAMP3, VAPA, VAMP8, VAPB
